Source: Rummagene, which extracts columns of genes from supplementary tables. Genes are given as human symbols even where the study used another organism, and not in the table's order.

Genes (17): C2orf76 CASP14 CCDC47 DNAH8 ENPP3 FLNC FRY GUCY1A1 HSPD1 KCNT1 KIFC3 LMNA MYH11 OGFR PARD3 SCFD1 SOAT1
Column: 42003_2020_996_MOESM4_ESM.xlsx-51046-Unnamed_3
Caption: Next, we synthesized C-3-biotinylated Brusatol derivatives with different linkers (51048, 5105**2**)  Supplementary Data 2

Genes (25): ADAM19 ADAMTS8 ARHGEF17 C20orf141 CCDC177 CHD1 CRAMP1 DOP1B FYCO1 HIRIP3 JUP MRRF MT-ND6 NDE1 OGFR PDE1C PNPLA6 PRKAG2 RNF25 SEMA4G SPTA1 TET3 UBQLN4 USP37 YWHAG
Column: 42003_2020_996_MOESM4_ESM.xlsx-51048-Unnamed_3
Caption: Next, we synthesized C-3-biotinylated Brusatol derivatives with different linkers (51048, 5105**2**)  Supplementary Data 2

Genes (18): ADAM29 CSF2RB DNAH8 FAM184A GRK3 NET1 NF2 PEX5L PIK3CG POLR1E SH2D4B SMC1B TAF3 TP73 UBN2 VASH2 VAV2 ZNF184
Column: 42003_2020_996_MOESM4_ESM.xlsx-51052-Unnamed_3
Caption: Next, we synthesized C-3-biotinylated Brusatol derivatives with different linkers (51048, 5105**2**)  Supplementary Data 2

Genes (19): AKT1 ATF1 ATF3 ATF4 BAX DPAGT1 FOXO1 FOXO3 GSK3A GSK3B JUP MYC NME2 PIK3C2B PIK3CG PTEN RNF8 TP53 TP73
Column: 42003_2020_996_MOESM5_ESM.xlsx-Fig_2f-Unnamed_1
Caption: Supplementary Data 3

Genes (722): A2M ABCB7 ACKR2 ACOX1 ADAM15 ADORA2A ADORA3 AGER AGT AGTR1 AIFM1 AK1 AKT1 ALB ALDH1A2 ALDH2 ALKBH1 ALKBH5 ANG ANGPT2 ANLN ANXA2 AP2A2 APAF1 APEX1 APOE APP AQP7 AR AREG ARHGEF25 ARNT ARRB2 ATF2 ATF3 ATF4 ATF6 ATF7 ATM ATP2B2 ATP7B AURKB AVP BACH1 BAG1 BANP BAX BCAS2 BCL10 BCL6 BCL6B BCOR BECN1 BID BIRC5 BLVRA BMI1 BMX BNIP3L BRCA1 BRCA2 BRD2 BRD4 BRD7 BTK BTNL2 BTRC C5 C5AR1 CAMK2N2 CAMP CAPN3 CASP2 CASP3 CAT CBX3 CBX4 CBX5 CCL2 CCL3 CCN1 CCND1 CCNE1 CCNK CCNL2 CCNT1 CD2 CD22 CD24 CD247 CD28 CD38 CD40 CD40LG CD44 CD5 CDC73 CDCA7L CDH11 CDK1 CDK12 CDK2 CDK4 CDK8 CDK9 CDKN1A CDKN2A CEBPA CEBPB CELF2 CFB CFTR CHCHD4 CHEK1 CHEK2 CHFR CHRNA3 CHUK CIITA CKLF CKS1B CLCN1 CLDN7 CLOCK CNGA3 CNOT7 COL18A1 COL6A1 COMMD1 COP1 COPS5 CREB3 CREB3L2 CSF2 CSF3 CSHL1 CSNK2A1 CST5 CTH CUL4B CXCL12 CXCL8 CYB5R4 CYBA CYLD CYP2E1 CYP51A1 DAP3 DCAF1 DDB1 DDB2 DDIT3 DDX17 DDX5 DIABLO DICER1 DIRAS3 DMTF1 DNAJA3 DNAJB6 DOCK8 DRAP1 DYRK1A DYSF E2F1 E2F2 E2F3 E2F4 E2F5 E2F6 E2F7 E2F8 EBF1 EBI3 ECSIT EDEM1 EDN1 EEF1A1 EFNA2 EGFR EGR1 EGR2 EGR3 EIF2A EIF2AK2 EIF2AK3 EIF2AK4 EIF3M EIF4E EIF4G1 EIF4G2 ELAVL1 ELF4 ELK1 ELOVL5 EP400 EPAS1 EPO ERBB2 ERG ERN1 ERN2 ERVW-1 ESR1 ESR2 ESRRG ETS1 ETV3 EZR F2 F7 FADD FAS FBXO32 FFAR1 FGF1 FGF10 FGF7 FGF9 FGFR1 FKBP4 FLT1 FN1 FOLR1 FOS FOXM1 FOXO1 FOXO3 FOXO4 FOXP3 FRK FSHB FTH1 FTMT GABPA GABPB1 GADD45B GAPDH GAST GATA1 GFI1 GFI1B GH1 GHR GLI1 GMNN GNA12 GNAI3 GNE GNL2 GPER1 GPS2 GPX1 GRN GRP GTF2H1 GTF2H4 H1-6 HAND1 HBEGF HCAR1 HDAC5 HDAC8 HELLS HERC2 HEXIM1 HGF HIF1A HIF1AN HINFP HINT1 HNF4A HOXA10 HOXA9 HRAS HRG HSF1 HSF2 HSPA5 HUWE1 ID2 ID3 IFI16 IFNA17 IFNA2 IFNAR2 IFNG IFNGR1 IFNL1 IFNL4 IFRD1 IFT57 IGF2 IGFBP3 IHH IKBKB IKBKG IKZF1 IL11 IL13 IL15 IL17C IL17D IL1A IL1B IL1RN IL2 IL21 IL27 IL2RB IL3 IL31 IL4 IL5 IL6 IL7 ING1 INHA INSIG1 INSR IPMK IRAK4 IRF1 IRF2 IRF3 IRF4 IRF5 IRF7 IRF9 ITGA6 ITGAM ITGB2 ITGB4 JAK2 JUN JUP KAT2A KAT2B KDM5A KDM5B KDM8 KEAP1 KITLG KLF17 KLF3 KLF4 KLK4 KMT2A KMT2D KMT2E KRAS KRIT1 KRT19 KRT5 LARP1 LATS2 LCK LETMD1 LGALS1 LGR4 LIF LIN9 LMNA LMNB1 LONP1 LRPPRC MACROH2A1 MAFF MAFG MALSU1 MAP2K1 MAP2K6 MAP3K7 MAP4K4 MAPK1 MAPK10 MAPK9 MAPKAP1 MAPT MATK MAX MBTPS1 MCL1 MCRS1 MDM2 MDM4 MED1 MEF2D MET MFAP2 MFN2 MFSD2A MIF MITF MKNK1 MMP3 MNT MPZ MRPL12 MRPL14 MS4A1 MST1R MSTN MTA3 MTBP MTM1 MTOR MTPN MUC1 MXD1 MXI1 MYC MYCBP MYCN MYH9 MYOG NDFIP1 NDUFA13 NEDD9 NELFB NF1 NFATC2 NFE2L1 NFE2L2 NFKB1 NFKB2 NFKBIA NFYA NFYB NGF NKX2-1 NKX2-3 NLRC5 NLRP12 NLRP3 NME1 NONO NOTCH3 NOX4 NPC2 NPPB NPSR1 NR1D1 NR1H2 NR1H3 NR3C1 NR6A1 NRAS NRG1 NSD2 NSUN3 NTF4 NUPR1 OGA ONECUT1 ORMDL3 OSM OTUD7B PAF1 PAPOLA PARK7 PARP1 PARP9 PAX5 PAX6 PAX7 PAX8 PBRM1 PCDH11Y PCM1 PDGFB PDGFC PDZK1IP1 PEMT PGR PHLPP1 PHLPP2 PIK3R1 PIM1 PIM2 PIN1 PINK1 PITX2 PKM PLAAT4 PLAUR PLG PLK1 PLK3 PLN PML PNN PNPLA8 POLG POLR3G POR POU2F2 PPARG PPARGC1A PPARGC1B PPP1R13B PPP1R13L PPP1R1A PPP2R5C PPP3CB PPRC1 PRDM1 PRKAA1 PRKAA2 PRKAG3 PRKCA PRKCZ PRL PRNP PROK2 PROX1 PSEN1 PSEN2 PSMB9 PTEN PTGER2 PTHLH PTK2B PTP4A3 PTPN6 PTPRJ PTTG1 PYHIN1 RAB1B RABL6 RAD50 RAD9A RAF1 RARA RASSF3 RASSF5 RASSF6 RB1 RBFOX2 RBL1 RBL2 RBM5 RBX1 REL RELA RFFL RFX1 RFX2 RFX5 RGCC RHOC RICTOR RIGI RLIM RNASEH2A RNF144B RNF34 RPL11 RPS6KA3 RRP1B RUVBL1 RUVBL2 S100A6 SAFB SAFB2 SAMSN1 SASH1 SAT1 SATB1 SCAP SDF4 SEL1L SELP SELPLG SERPINB2 SERTAD2 SF1 SGPP2 SH3KBP1 SHOX SIAH1 SIAH2 SIN3A SIN3B SIRT1 SIRT3 SIRT6 SKI SKP2 SLC13A1 SLC16A2 SLC25A4 SLC29A1 SLC5A8 SMAD4 SMARCA4 SMARCB1 SMARCE1 SOAT1 SOCS1 SOD2 SOX1 SOX11 SOX3 SOX4 SP1 SP2 SP3 SP4 SPARC SPHK2 SPI1 SPP1 SPTLC2 SREBF1 SREBF2 SRF SRPK1 SRSF1 SRSF3 SSRP1 STAT1 STAT2 STAT3 STAT4 STIM1 STOX1 STUB1 SULT2B1 SUPT16H SUPT5H SURF1 SYK SYVN1 TAB1 TAF6 TAL1 TBX2 TCF3 TCF4 TCF7L2 TCOF1 TCP1 TEAD2 TERT TFAM TFDP1 TFDP2 TFEB TFRC TGFA TGFB1 TGFB3 TGFBR2 TGM2 THPO TIAM1 TLR7 TMBIM6 TMOD1 TNF TNFRSF8 TNFSF10 TNFSF11 TNFSF13 TNFSF13B TNFSF14 TNKS TOB1 TOP1 TOPBP1 TP53 TP53BP2 TP53INP1 TP63 TP73 TRAF2 TRAF7 TRAP1 TRIB3 TRIM24 TRIM41 TRPM2 TRRAP TSC2 TSG101 TSPO TTC5 TXN TYMS UBD UBR5 UCHL1 UCP1 UGCG UIMC1 UPF1 UPF2 USP11 USP18 UXT VCP VEGFA VEGFC VHL WDR5 WFS1 WNT1 WNT5B WRN WSB1 WT1 XBP1 XPC XRN2 YY1 ZAP70 ZBTB17 ZBTB33 ZBTB7A ZC3H12A ZEB2
Column: 42003_2020_996_MOESM3_ESM.xlsx-Sheet0-Supplementary_Data_1_Upstream_regulator_analysis_of_RNA-Seq_data_in_Brusatol-treated_LCL1_cells_by_using_Ingenuity_Pathway_Analysis_IPA_program
Caption: include specific PI3K family members, JUP, TP73, and TP53 (Fig. 2c, and Supplementary Data **1**)  Supplementary Data 1

Paper: PMC7253423
